Paper: PMC8141567
Source: Rummagene, which extracts columns of genes from supplementary tables. Genes are given as human symbols even where the study used another organism, and not in the table's order.

Column: DataSheet_1.xlsx-Table_S2-Supplementary_table_2_Correlation_analysis_between_transciptional_level_of_genes_in_the_TCGA_SKCM_dataset_and_infiltration_of_CD8_T_cells_evaluated_by_TIMER
Caption: and CIBERSORT, and analyzed their prognostic significance by univariate Cox analysis. As shown in **Supplementary Table 1**  Click here for additional data file
Genes (480): VAV1 PTK2B PYHIN1 IFNG LYN LY9 RASGRP1 CD80 C16orf54 ADA2 STAC3 IGSF6 ARHGAP30 ATP8B4 TNFRSF1B CRIP1 CCDC88B PTPN6 GZMK SIRPB2 CD3G FCER1G CLEC9A ITGAL STAT4 GTSF1L IL27 CD2 CSF1R CASP5 ITM2A CCL3L3 RGL4 CD48 VSIG4 MARCHF1 CXCR6 CD8B GPR174 SERPINA1 ZNF80 CD4 GPR31 GIMAP5 FGR PIK3AP1 TLR8 CIITA JAKMIP1 SLA2 ZC3H12D TIFAB JAML AIF1 HEATR9 LILRA2 HK3 CORO1A MYO1G GIMAP6 HTRA4 TNFRSF9 TESPA1 CCR2 LCP2 DOCK2 CCR5 GPR18 SIRPD SLFN12L GZMA XCR1 CLEC2D RASSF4 APOBEC3G RASAL3 CXCL10 VNN2 ZNF683 KLRB1 UBASH3A GBP4 SPN TARP P2RY10 ZAP70 CD200R1 CD69 BCL2L14 APBB1IP PDCD1 NR1H3 EOMES SPI1 TBX21 PSD4 TRIM22 P2RY14 SIGLEC16 TMEM176B SNX20 HLA-DRA CD84 HLA-DQA1 GBP2 CD3D SUCNR1 NCR1 EPSTI1 LOC107987425 GPR65 NEUROG3 SMIM43 RAB37 ARRDC5 LILRB2 PRKCH CD8B2 SIGLEC1 ARL11 GNLY PTPRC SOWAHD SIGLEC9 CARMIL2 GATA3 GMFG TRAF3IP3 ARHGAP25 RAC2 RHOH RASSF5 P2RY8 PRKCQ KLRC1 GZMB FCGR1A MNDA UCP2 GGTA1 NLRC5 DENND2D MYO1F CXCL13 STX11 XCL1 HLA-DPA1 CSF2RB PSMB9 TNIP3 CD52 MEI1 GBP5 PATL2 DENND1C SEMA4A KIR2DL4 GAB3 APOL1 PILRA JAK3 ANKRD22 HCK PTGER4 SLA IL18BP LCP1 S1PR4 HLA-DOA SMCO4 C3AR1 C19orf38 LRRC25 MFNG SEPTIN1 MS4A6A GPR171 SP140 NLRP6 XCL2 TFEC NCF4 GCH1 APOL6 GBP1 SIGLEC14 OSCAR HAVCR1 SLC27A2 PCED1B ZBED2 HAVCR2 CXCL11 GIMAP8 IL21 TASL CD28 NCF1 TYROBP THEMIS LILRB4 SASH3 ARRB2 CLNK PLA2G7 NCKAP1L PSMB10 HLA-DPB1 TBC1D10C CCNI2 PSME2 ACAP1 PLA2G2D CRTAM ASCL2 GNGT2 CD86 CD300A IGFLR1 LTA CCL5 ADAMDEC1 IL10 IKZF3 ZBTB32 LAX1 LST1 GZMH SIRPG CD72 DAPP1 TMEM273 HSH2D SPOCK2 ICOS LILRA1 SHISAL2A CXCL9 CLEC10A INPP5D CTSW PTGER2 APOL3 SLAMF8 ADGRE1 C4orf50 BCL11B LAPTM5 LILRB1 LOC107987462 CCL4L2 GPR141 ITGB2 PRR5L HCST CCL8 CD96 FPR2 CD274 PDCD1LG2 EBI3 FYB1 CTSS GIMAP1 LAIR2 CCL4 PIM2 IKZF1 TAP1 TNFSF8 HLA-DRB1 CARD11 GPBAR1 DNAJC5B SUSD3 CXCR3 LYZ CLEC6A SIGLEC7 CD247 SLAMF7 ICAM3 CD3E SIT1 TOX LILRA5 IL2RB CCR1 CMKLR1 PTPN7 LCK RTP5 CCL3L1 APOL4 SAMD3 IL4I1 LY75 PSME1 SH2D1A TMSB4X CD300C CD6 PTPN22 MS4A4A CD300LF LSP1 CLEC4A IL12RB1 MEFV C1orf162 CLEC4E SECTM1 IL21R CCL4L1 AKAP5 RGS18 FCRL6 SEMA4D IL10RA ADAP2 ACOD1 SLC7A7 ITGB7 SLC8A1 INSL3 CST7 IRF8 CLEC7A TNFSF14 C11orf21 IL2RA ZNF831 CD74 GPR132 FGD3 PRF1 PLEK CCL25 TIPE2 CD244 CD53 DOCK8 BTLA TTC24 IL15RA NCF2 FGD2 APOBEC3H ADGRG5 SIGLEC10 CCDC69 IFI30 CD38 ZMYND15 DRAM1 AKNA C1QB P2RY13 NLRC3 CCL3 SIRPB1 IL18 CCR8 PIK3R6 APOL2 UBD ABCD2 DTHD1 CYTIP C1QC IRF1 PIK3R5 SYTL3 SIGLEC8 CYBB NFAM1 TMC8 TOGARAM2 HLA-DMA TRAT1 SOCS1 IDO1 CCR3 CD7 WDFY4 PRDM1 HCLS1 IL32 MYO7A LIPM IL18RAP CD27 GPR84 HLA-DQB1 IPCEF1 DOK2 GRIN3A PSTPIP1 FCGR3A TIMD4 SLAMF6 MPEG1 PTAFR GIMAP4 LOC102725035 SCIMP KLRC4-KLRK1 IL2RG KLHDC7B KCNA3 MYO1A LILRB3 TOX2 NLRC4 FASLG PARVG WAS TNFSF10 XIRP1 FLVCR2 CALHM6 SELPLG DUSP2 CSF3R CYTH4 TNFAIP2 LGALS2 SH2D2A SAMSN1 LAIR1 TNFAIP8 FCRL3 CD226 CLEC12A PRAM1 ERFL CD5 KLRG1 SIGLEC11 NCOR2 LILRA6 PRKCB CCRL2 KLRD1 ITK BIN2 EVI2B STAT1 PLAAT4 TIGIT MAP4K1 KIR3DL2 SOD2 GFI1 TLR7 TMEM156 SRGN ARHGAP9 FMNL1 AOAH LAG3 P2RY6 NOD2 GIMAP7 NKG7 RCSD1 ST8SIA4 TAGAP ABI3 CD8A CEACAM21 KLRK1 TMEM150B C1QA ETV7 CEACAM4 HLA-DMB PSTPIP2 ZBP1 HSD11B1

Column: DataSheet_1.xlsx-Table_S3-Supplementary_table_3_Correlation_analysis_between_transciptional_level_of_genes_in_the_TCGA_SKCM_dataset_and_infiltration_of_CD8_T_cells_evaluated_by_CIBERSORT
Caption: and CIBERSORT, and analyzed their prognostic significance by univariate Cox analysis. As shown in **Supplementary Table 1**  Click here for additional data file
Genes (222): LILRB2 HLA-F SOCS1 MYO1G SASH3 TOGARAM2 PTPN7 IL21R ADGRG5 PSME1 XCL2 CCL5 FCRL3 HEATR9 TMEM150B IL32 JAML TNIP3 ACAP1 BIN2 HLA-DRA SPN CD38 P2RY10 CCR5 PSME2 SELPLG TNFRSF1B APOL4 GBP5 GPR171 C16orf54 NLRC3 FGD3 CD5 C1orf162 SPOCK2 ASCL2 VAV1 C19orf38 NCOR2 CLEC4E THEMIS CARD11 GCH1 WAS ICOS ADA2 GZMK SMIM43 ABI3 CXCL10 SLC27A2 CXCL13 GTSF1L BATF2 LCK IRF1 PTPN6 PRF1 HLA-DRB5 LILRB4 RTP5 ITGAL TRAT1 HLA-DOA CIITA EBI3 TIGIT CD8A APOL1 ETV7 IL18BP SNX20 CD27 C1QC CD274 GNLY ZBED2 PCED1B TTC24 NLRC5 CCL4L2 SP140 GBP1 SECTM1 TAP1 TBC1D10C NCF1 CD3D ARHGAP9 ITK SEPTIN1 CCDC88B HAVCR2 CD96 SH2D1A CD2 RAB37 ZNF683 HLA-DMA ZBP1 SIRPG ZAP70 C1QB SH2D2A TRAF3IP3 SIT1 UBD HLA-DQB1 CALHM6 CD74 PDCD1 LY9 ARHGAP30 CXCR6 DTHD1 NKG7 TBX21 SLA2 GZMA HLA-B CD3E IL2RG NEUROG3 CCL3 HLA-E IDO1 SAMD3 PSMB9 AKAP5 CRTAM C4orf50 ICAM3 KIR2DL4 DENND1C IKZF1 UBASH3A PLA2G2D PLAAT4 SLA HLA-C IL2RB PRKCQ ITGB7 IL10RA KLRD1 IL12RB1 HSH2D UBE2L6 HLA-DPA1 MYO1F SIGLEC8 PYHIN1 TARP CD7 PARVG FASLG IL27 HLA-DPB1 TOX LAG3 HLA-DRB1 DOK2 SPI1 IL4I1 NFAM1 ANKRD22 APOL3 XCL1 IKZF3 SIGLEC1 S1PR4 APBB1IP WARS1 FCGR1A KLHDC7B CD244 CD247 CCL4 FCRL6 GIMAP4 CD8B CORO1A PSTPIP1 CXCR3 TESPA1 SYTL3 CD6 HLA-DMB AOAH CTSW SLAMF8 CXCL11 PSMB10 ITGAD GNGT2 P2RY6 LST1 CD72 SLFN12L C1QA GZMH CST7 GZMB HLA-DQA1 CD52 IFNG GBP4 SOWAHD GPBAR1 CCL4L1 HCST RASAL3 TYROBP JAKMIP1 CD3G APOBEC3H GPR174 SLAMF6 CXCL9 TNFRSF9

Column: DataSheet_1.xlsx-Table_S5-Supplementary_table_5_Univariate_Cox_analysis_of_CD8_T_cell_related_genes_in_the_TCGA_SKCM_dataset
Caption: and CIBERSORT, and analyzed their prognostic significance by univariate Cox analysis. As shown in **Supplementary Table 1**  Click here for additional data file
Genes (172): CD274 SIT1 SAMD3 SLA GIMAP4 SECTM1 SIGLEC1 IKZF1 IL18BP TAP1 AKAP5 CRTAM PCED1B HEATR9 ZNF683 IL2RB CXCL13 CCL4 ZBP1 C1QA LILRB2 NEUROG3 CST7 ARHGAP30 SLAMF6 CARD11 FGD3 TIGIT HCST SPI1 CD5 NFAM1 TBX21 ANKRD22 PTPN7 JAKMIP1 C1orf162 ACAP1 PSMB10 CD3D CD38 P2RY10 PSMB9 SPOCK2 CD6 RAB37 SH2D2A PLA2G2D ABI3 GBP4 GBP1 IL12RB1 IL2RG TRAT1 GNLY BIN2 LST1 ICOS P2RY6 SELPLG GPBAR1 UBASH3A ITGB7 CXCR3 KIR2DL4 APBB1IP NLRC5 GTSF1L CD72 TRAF3IP3 CD52 CXCL9 PSME1 IDO1 CD3E LILRB4 IL10RA SLC27A2 ICAM3 KLHDC7B CD96 ITGAL FCRL3 SYTL3 IL27 GZMB IRF1 WAS IKZF3 FASLG TARP PRKCQ SIRPG ITK PSTPIP1 XCL1 PARVG IL4I1 IL21R KLRD1 ZBED2 MYO1F GBP5 TNIP3 GPR171 APOL3 THEMIS APOL4 LCK RASAL3 PTPN6 CORO1A ASCL2 SH2D1A CD2 IL32 CCL5 TMEM150B TNFRSF1B CIITA APOL1 GZMA S1PR4 TBC1D10C CXCL10 SLAMF8 CD3G ETV7 TOX CD7 DOK2 CD247 SOCS1 CCR5 FCGR1A HAVCR2 NLRC3 PYHIN1 MYO1G GNGT2 C1QC DENND1C C16orf54 SASH3 AOAH GPR174 CD244 PRF1 SIGLEC8 CXCR6 LY9 GCH1 SPN EBI3 TNFRSF9 VAV1 SNX20 ZAP70 SLA2 CCDC88B CD74 ARHGAP9 CD27 GZMH CLEC4E C1QB CXCL11 PDCD1 NCF1 IFNG HSH2D TYROBP
